Gene lists read by software from the paper's tables and supplementary files (Rummagene). Names were converted to human gene symbols, whatever the organism studied; row order is not kept.

Genes (765): IRAK1, TMUB2, CR2, RRAD, ITGA2, IFI27, ENG, IL6, HLA-DOB, PPARG, FCGR3A, CD1C, IFNA8, KIR3DL1, TBX21, CEACAM8, ROPN1, NOD1, GATA3, ZC3H14, SPINK5, EBI3, IGF1R, ZNF346, PSMD7, THY1, APOE, ITGA1, LILRB3, TNFRSF12A, CD40, CYBB, IL4R, IL7, CHUK, CEBPB, CHIT1, PRKCD, MR1, REPS1, CAMP, ST6GAL1, RUNX3, CCL7, MSR1, CTSG, CSF1R, LTA, BID, BCL2L1, RIPK2, MASP1, MERTK, IL4, ZNF143, CDK1, CD48, CD163, DNAJC14, CD1E, TLR8, CSF1, NCAM1, CTSS, LAMP1, NLRC5, TNFRSF13C, FCGR2A, IL18R1, MYD88, FOS, OSM, TNFSF10, BAX, ARG1, PVR, CLEC4A, CXCR1, CEACAM1, XCR1, IKBKG, IL23A, LYN, ISG15, CXCL3, MTMR14, CD276, NFATC1, LY96, CRP, CXCR2, IL16, ITGA6, IL3RA, COG7, IL5RA, NCR1, CC2D1B, PDCD1, DEFB1, KIR3DL3, SPANXB1, KLRB1, TAB1, ITGAE, IL5, IL22, FLT3LG, RPS6, GZMA, SIGLEC1, MBL2, CD247, TLR10, CCL22, FOXP3, MX1, IRAK2, MAGEB2, IL10, IFNGR1, DPP4, JAM3, ICOS, CXCL6, IRF1, CD79A, MPPED1, FCGR2B, IFNA1, CCL17, PBK, IFNB1, MNX1, BIRC5, C5, C1QB, F2RL1, YTHDF2, IRF8, CD1D, MAPK1, CREB5, CSF2RB, SMAD2, TCF7, C7, C4B, IL1RAP, AMMECR1L, CD7, IKBKE, FADD, ALAS1, ITGAX, IL9, SPP1, MAPK8, CCR9, ULBP2, MS4A2, SH2D1B, IFNL2, BCL2, KIT, STAT6, TNFRSF1B, LRRN3, ALCAM, TBK1, IKBKB, CLEC6A, CCL1, CXCR6, PPBP, IL1B, SIGIRR, HLA-E, MEFV, NFATC4, CD68, CXCL9, ITGAM, ATG5, ABL1, RUNX1, CXCR3, CMKLR1, TAP1, CCR7, TNFRSF11B, IL12RB1, IRF2, SSX1, CD47, HPRT1, ARG2, SF3A3, POLR1G, TIGIT, NFATC3, CD3E, TNFSF18, FAS, CEACAM6, OAS3, CXCL12, HAMP, EDC3, POU2F2, SERPINB2, IL17A, NUBP1, CCR3, ATG12, ABCF1, PDGFC, AKT3, CT45A1, IL11, IFNA17, ITGB1, CD180, PIK3CD, TLR6, DHX16, COLEC12, GPATCH3, HLA-DRA, ICAM1, ATG16L1, HLA-DMB, ITK, TRAF2, CD63, ADORA2A, NEFL, AIRE, DUSP4, VEGFA, SELE, BLNK, STAT2, CFB, CASP3, CD81, CD14, SERPING1, CD207, MST1R, CXCL11, NRP1, TXK, MFGE8, REL, HAVCR2, MAGEC2, FCER1A, FPR2, CD70, IGF2R, LAMP3, PRG2, CDKN1A, TLR4, CCL13, CR1, LILRB2, CD3D, PLA2G6, CD37, HLA-DPB1, IL2RA, CREBBP, TNFSF11, ITGA5, LCP1, CD2, IDO1, CD33, PIK3CG, PLAUR, CD28, CXCL5, EOMES, PDCD1LG2, IL34, CLEC4C, TLR1, GZMK, SELPLG, CD1B, TNFAIP3, LIF, CD36, TP53, FUT7, HMGB1, CYFIP2, LRP1, CCL24, HLA-A, ZKSCAN5, C8G, IL3, GPI, GNLY, CCR1, EGR1, CD34, AGK, MICB, ATM, PECAM1, XCL2, TNFSF13, CD40LG, TFE3, IL19, IL23R, CD74, ITGAL, LILRA1, TYK2, IL17RA, FCER1G, FYN, CLEC5A, IL1R2, SEMG1, IFNAR2, CNOT4, IFIT2, IL1R1, MAP4K2, CCL3L1, CD4, NFKB1, LY86, C1QA, FOXJ1, MAF, SAP130, KIR3DL2, CD209, F13A1, LAG3, STAT3, HLA-C, NFKBIA, LAIR2, ELK1, BTK, CCND3, SPO11, ETS1, PLA2G1B, CD5, ITGB3, SLAMF7, A2M, FN1, ENTPD1, EPCAM, CD22, TAP2, BMI1, USP39, C6, IRGM, CD3G, HRAS, ITGA2B, NOS2, IFIH1, MAP2K1, SAA1, CCL18, TAPBP, DDX50, TIRAP, MRC1, COL3A1, TARP, CCR2, CD58, SPA17, RELB, BATF, C4BPA, MAPK3, IL33R, KLRD1, VEGFC, CCL11, DOCK9, C1R, CARD9, IRF5, DUSP6, MCAM, NOL7, MASP2, FCGR1A, CCL8, S100A12, IL24, ECSIT, IL25, CD6, MAP3K1, GAGE1, C2, ANXA1, S100A7, PTGDR2, MAGEC1, PRM1, TNFRSF10C, CD19, MRPS5, CSF3R, CD83, ICOSLG, STAT1, IL6R, ZNF205, CDH5, TXNIP, IL32, TMEFF2, CCRL2, TRAF6, CSF3, MARCO, MIF, SLC11A1, BST1, CTSL, LILRA4, MAVS, TICAM2, TNFSF14, ISG20, BTLA, PSMB10, G6PD, GTF3C1, IFNA2, MME, LILRB1, NT5E, ERCC3, SYK, JAK3, C8A, SELL, RORC, SDHA, CTSH, CD164, PRKCE, IL15, TRAF3, CXCL8, CD160, IL13RA2, MAGEA4, PNMA1, INPP5D, BCL6, SH2D1A, GZMB, TNFRSF14, AXL, IFNL1, JAK1, FCER2, LTK, MAP3K7, ITGB4, CCL15, PASD1, TNFRSF11A, CD8A, DMBT1, JAML, RAG1, MAP2K4, CARD11, CCR6, MICA, CCR4, CSF2, CD55, CXCL2, EWSR1, C1S, STAT5B, CLEC7A, HLA-DMA, IL17F, IRAK4, CD1A, ITGA4, SMAD3, IRF7, CX3CR1, LTBR, PAX5, IL13, TFEB, BLK, USP9Y, MAPK14, CD200, CYLD, ITCH, CCL5, TGFB2, BST2, LCN2, IL12B, CCL20, ANP32B, LCK, EIF2B4, HLA-DQB1, CXCL14, CKLF, UBC, IL22RA2, IL12RB2, MAPK11, CD59, CASP8, IL26, PTPRC, TLR5, ZAP70, IL12A, IFITM2, GUSB, IFNG, NFATC2, SSX4, KLRK1, PSEN2, IL7R, CXCL16, IL13RA1, FLT3, IL17RB, FCF1, IL2RG, HLA-DPA1, PRAME, TNFSF4, IFIT1, TBP, CD96, CCL16, CD80, TNFRSF18, S100A8, C3AR1, SYT17, IRF4, TREM1, HLA-DQA1, CCL4, NUP107, STAT4, TNF, NOD2, CCR5, IL1RN, VCAM1, MUC1, IL2RB, PIN1, CCL2, C9, CFD, EGR2, PRPF38A, TLR3, CD8B, THBD, TLR7, IL11RA, TREM2, CX3CL1, ABCB1, HSD11B1, TNFRSF9, ITGB2, AICDA, MAP3K5, LTB, PPIA, DDX43, ADA, CTAG1B, PSEN1, TUBB, CXCR5, BAGE, PDGFRB, IL6ST, CXCL13, LGALS3, TNFRSF4, IL10RA, IFI35, IL21R, CD84, HLA-DRB4, CD86, IL1RAPL2, TRIM39, MAP2K2, PMCH, IRF3, IL2, PRF1, SLAMF6, CTCFL, CCL19, IL21, CD274, SPN, HLA-B, TNFRSF1A, ATG7, CD44, F12, C1QBP, ICAM3, CASP10, CCL27, LTF, NCF4, SLAMF1, TOLLIP, CD53, NOTCH1, LILRA5, CTLA4, S100B, IL22RA1, MAPKAPK2, MAGEA1, CTAGE1, IFNA7, CCL25, CD79B, KLRF1, PTGS2, PSMB9, PLAU, KLRC1, TLR9, IFITM1, NLRP3, CFP, TNFSF15, MS4A1, CLU, CASP1, TAL1, TNFRSF13B, C8B, CNOT10, TANK, CD46, HLA-DRB3, PSMB8, IGLL1, MAGEA3, JAK2, TNFRSF17, IL27, TNFSF13B, HCK, ATF1, IFNAR1, TNFSF12, CCL21, RIGI, CD244, IL15RA, BCL10, CDH1, ICAM2, TNFSF8, LAMP2, CCL23, CTSW, IL18RAP, EP300, IL36R, CCL28, SMPD3, PYCARD, SBNO2, SH2B2, ICAM4, SPACA3, IL18, POU2AF1, THBS1, FEZ1, MAGEA12, FUT5, CXCL1, CD99, CCL26, GZMM, RELA, IFI16, TLR2, LBP, CREB1, PSMB7, CXCR4, CCL14, KLRG1, ATF2, C3, TGFB1, TPSAB1, TLK2, CMA1, KLRC2, HLA-G, APP, CD38, CXCL10, POLR2A, TFRC, SYCP1, TTK, RORA, TNFRSF10B, IL1A, ILF3, IL17B, CD9, GZMH, ATG10, HDAC3, CD24, ELANE, CFI, CD27, LY9, CCL3, SOCS1, TPTE, AMBP, TNFRSF8, MEF2C, NFKB2, TICAM1
Column: 41467_2024_49932_MOESM4_ESM.xlsx-Nanostring-SKOV3-human-SKOV3_tumors_-_Human_Panel_-_Figure_2D_Figure_4C_Suppl_Fig_S6B; 41467_2024_49932_MOESM4_ESM.xlsx-Nanostring-SKBR3-PBMC_CC-Unnamed_0; 41467_2024_49932_MOESM4_ESM.xlsx-Nanostring-Ex_Vivo_Tumor-Normalized_mRNA_Counts

Paper: PMC11239908
